Paper: PMC3060131
Gene lists read by software from the paper's tables and supplementary files (Rummagene). Names were converted to human gene symbols, whatever the organism studied; row order is not kept.

Column: v1.xml-Table_1-GeneSymbol
Genes (10): NAV2 R3HDM1 TJP1 TRRAP WDR7 MAGI1 ATP2B1 DAAM1 EHBP1 MADD
